Gene lists read by software from the paper's tables and supplementary files (Rummagene). Names were converted to human gene symbols, whatever the organism studied; row order is not kept.

Genes (6): TRIM17 FTO SMC4 KIF11 TRIP6 AHCY
Column: 41419_2025_Article_8070.nxml-Table_1-Protein

Paper: PMC12559362
